Paper: PMC11620747
Gene lists read by software from the paper's tables and supplementary files (Rummagene). Names were converted to human gene symbols, whatever the organism studied; row order is not kept.

Column: elife-92499-supp1.xlsx-File_4b_ChIPseq_trophozoite_pea-Unnamed_13; elife-92499-supp4.xlsx-File_4b_ChIPseq_trophozoite_pea-Unnamed_13
Genes (18): PARK7, RPLP1, GOT1, EIF4A3, DHX36, RPL37A, HMGB1, GAK, TRAPPC3, POLR2H, PDCD11, HDAC1, GATB, PSMD14, RPS16, LYRM4, EXOSC4, SPO11
